Source: Rummagene, which extracts columns of genes from supplementary tables. Genes are given as human symbols even where the study used another organism, and not in the table's order.

Genes (38): ADAM22, ADIPOR2, ALG13, AP3S1, ATP7B, ATRN, COMP, CPN2, DHRS11, FITM2, FNBP1, FTHL17, GOSR1, GUCD1, INTS3, IQSEC1, KAT2B, KCNMA1, LDB3, LRRC20, MTCL3, MTRF1, NDUFS7, NSMCE3, ONECUT2, PARD6B, PTPA, RIOK3, SLC26A11, STK17B, SUMF1, TMED4, TSPOAP1, UBE2L3, UBN1, UFC1, VDAC2, VPS33B
Column: 12864_2022_8822_MOESM2_ESM.xlsx-SuppTable_3-Unnamed_22
Caption: 1I, which was detected in the knock-down of one of the transcriptomics-identified genes (Tc_003768; GT1**2**)  Additional file 2: Supplementary Table S2. Gene ontology of iBeetle-identified genes affecting stink function (separate, sortable Excel file). BLASTp against the Tribolium genome assembly Tcas5.2 [50] was used to identified the respective beetle genes and tBLASTn was used against the D. melanogaster genome and the entire NCBI nucleotide collection database. In addition, gene ontology analyses were carried out using ShinyGO [44], BlastKOALA [45], and eggNOG-mapper [46]. In ShinyGO, n.a. specifies that one gene (iB-02716) was not analyzed, whereas * indicates the four genes (iB-02516, iB-05119, iB-09043, iB-09239) involved in lysosome function. In BlastKOALA, 24 genes were not analyzed, while in eggNOG-mapper only for four genes (iB-03552, iB-04420, iB-07361, iB-08861) no orthologs were identified. In eggNOG, for one gene (iB_04702) the closest seed ortholog was from the African clawed frog (Xenopus laevis)**, while for one gene (iB_08184) it was from the purple sea urchin (Stronglylocentrotus purpuratus)***. For all other genes, T.castaneum genes were used as seed orthologs by eggNOGG, with 13 genes identified by former Tc-numbers (indicated in column C in addition)

Paper: PMC9392906
